Paper: PMC7906897
Source: Rummagene, which extracts columns of genes from supplementary tables. Genes are given as human symbols even where the study used another organism, and not in the table's order.

Column: mmc5.xlsx-Table_S5-Unnamed_3
Caption: Multimedia component 5
Genes (53): ADD2 ANK3 ARG1 ARHGAP35 ARHGEF6 BCAR1 BDNF BRSK1 BRSK2 CACNA1C CACNB4 CACNG2 CAMK2A CAMK2B CASK CNTNAP2 CTTN DLG4 DLGAP1 DSCAM FYN GATA1 GDA GRIA1 GRIN2A GRIN2B GSK3A GSK3B ITGA3 KALRN MAP1A MAP2 MAPRE3 MAPT MARCKS NF1 NLGN3 NRXN1 NTRK2 OPHN1 PCDH10 PRRT2 PTK2 RAC1 RHOA ROCK1 SHANK3 SRCIN1 STK38 STK38L SYNGAP1 TRIO WASF1
